Paper: PMC11937119
Gene lists read by software from the paper's tables and supplementary files (Rummagene). Names were converted to human gene symbols, whatever the organism studied; row order is not kept.

Column: 432_2025_Article_6165.nxml-Table_1-Gene_abbreviation; 432_2025_Article_6165.nxml-Table_2-CV_analysis; 432_2025_Article_6165.nxml-Table_2-Sum_rank; 432_2025_Article_6165.nxml-Table_2-Unnamed_7; 432_2025_Article_6165.nxml-Table_2-Unnamed_9; and 4 more
Genes (8): ACTB GAPDH UBC B2M TBP PPIA SDHA PUM1

Column: 432_2025_Article_6165.nxml-Table_2-NormFinder; 432_2025_Article_6165.nxml-Table_3-NormFinder
Genes (9): UBC GAPDH SDHA TBP PUM1 ACTB RPL13A PPIA B2M
